Gene lists read by software from the paper's tables and supplementary files (Rummagene). Names were converted to human gene symbols, whatever the organism studied; row order is not kept.

Genes (117): GAK, VRK1, PTPN9, NRBP1, INPP4A, PAK2, PIK3R4, FLT1, TRIM24, ALPG, BUB1, INPP5A, TSSK1B, SBK1, SMG1, SLK, CDK7, HIPK1, NMRK1, MAP3K7, AKT1, NT5DC3, LATS1, ROCK1, PTPN23, TGFBR1, DUSP11, DGKQ, DUSP12, DUSP10, AK3, STK24, PALS1, MAPK14, PPP2R1A, PDK1, DCAKD, ACVR1, SNRK, SSU72, TIMM50, CSNK1A1, SACM1L, PPM1A, CDK11B, ADCK1, SPEG, PTPRB, RIOK2, RBKS, NIM1K, GUK1, ZHX2, STK3, RNGTT, PPP6C, SIK2, CSK, PAPSS1, PGP, PSPH, PFKFB3, AK5, NT5E, TNK2, ALPI, EGFR, TAF1, PIP5K1A, PLK3, PPP5C, PI4K2A, CLP1, UCK2, INSRR, EIF2AK3, MTMR10, CDC7, MTOR, BPNT2, DYRK1A, MAP3K4, RET, KSR1, CDK9, PPP4R2, MINPP1, SPG21, MYT1, PTPRC, PTEN, PPP4C, DTYMK, DGKE, TLK1, PPP1CB, STK39, LPIN3, RPS6KB1, CTDNEP1, MTMR4, PI4KA, CTDP1, DUSP7, TRIB2, CSNK2A1, CDK8, TRRAP, ACP1, PAK3, AK2, PIKFYVE, PPM1D, CLK2, WNK1, NUAK1, TGFBR2
Column: jkab348.nxml--H_Ortholog
Caption: UAS-dicer2/+; nub-Gal4/UAS-RNAi or UAS-dicer2/+; salEPv-Gal4/UAS-RNAi combinations (Figures 1 and 2, B and C and **Table 1**)  Drosophila kinases and phosphatases with a mutant wing phenotype after gene knockdownRBKSPFKFB3ITPKA-CPI4KAPI4K2ADGKQPIP5K1API3K92EPIKFYVEDGKEPIP5K 57B6GUK1DLG1-4AK2MPP5DTYMKCLP1UCK2AK3AK5INSRRNMRK1DCAKDETNK1/2SEPHS1-2PAPSS1FOR/PKGS6KPRKWARTSPDK1GPRK2PKN1/3AKTGEKPRKCI/PRKCZPKA ClMASTNDRROCK1RIOK2TAF1103828SMG1TRRAPADCK1MEI41/FRP1MTORTRIM24PDK—LOKI/CHK2TSSK1BPHKG1/2SNF1ADRAK1/2SPEGMYLK1/2/3SIK1/2/3SIK2NUAK1NIM1KTRIB2CAKIMARK1-3PRKDSNRKCKIαCSNK1A1VRK1CKIγ–CDK2/CDC2cCDK8SRPK1-3ERK1AHIPK1CSNK2A1GSK3βCDK7MNBCLK2ICK/MAKCDK11BCDK4/6CDK9CDK1/CDC2PRP4MAPK14CDK12/13NEMO/NLKNRBP1GAKSBK1MPSK/PSKPOLO/PLK1BUB1EIF2AK3AURORAMYT1CDC7TLK1FUSEDAURKA/B/CWNK1PIK3R4PAK2MST2TAO1PAK3SORNIKSTE20SLKSTLK3STK39MAP3K4SEK1/MKK4TGFBR2BMPR1ACVR1MAP3K9/10RAFKSRMAP3K7TGFBR1EGFRRETTNK2SEVINS RECEPTORCSKSRC 42ASRC 64BFLT1NT5EALPPL2PGPALPIPPAP1-2PPAP2LPIN3PFKFBIMPAD1IMPA1/2MINPP1INPP4AINPP5APTENSYNJ1/2SACM1LINPP5K/JNT5DC3PSPHCTDNEP1CTDP1TIMM50ACP1PTPN9PTPN6, 11PTPN1-2PTPN23DUSP15/22DUSP11CDC25DUSP7DUSP12MTMR10RNGTTMTMR6-8MTMR4CDC25A-CDUSP10PPM1APPM1DPPP1CBPPP6CPPP2R1APPP4R2PP4CPP2A/wdbPPP1CA-CPPP2R2A-DPPP1C A-CPPP2CA-BPPP5CSSU72PTPRCPTPRB

Paper: PMC8664455
